Paper: PMC2754447
Gene lists read by software from the paper's tables and supplementary files (Rummagene). Names were converted to human gene symbols, whatever the organism studied; row order is not kept.

Column: 1471-2121-10-69-S4.XLS-Table_1-Unnamed_0
Caption: translocated to the nucleus (according to our luciferase reporter assay): NANOG and ELK1 (Figure **4**)  Additional file 4Sub-cellular localization of the tested proteins in the in vivo assay. Table summarizing the tub-cellular localization of the tested proteins in the in vivo assay  Click here for file
Genes (13): ALX4, ANKRD2, ARNT2, ASMT, CLIC5, CRIP1, DLX6, ELK1, IRF3, MSX1, NRGN, ODF2L, TLX2
